Paper: PMC12481616
Gene lists read by software from the paper's tables and supplementary files (Rummagene). Names were converted to human gene symbols, whatever the organism studied; row order is not kept.

Column: mmc1.docx-0-Antibody
Genes (8): DGAT1 CD36 YAP1 LOX GAPDH CD8A FASN FOXP3
